Source: Rummagene, which extracts columns of genes from supplementary tables. Genes are given as human symbols even where the study used another organism, and not in the table's order.

Genes (10): ATP13A2, DNAJC13, FBXO7, PARK7, PINK1, PLA2G6, SNCA, SYNJ1, VPS13C, VPS35
Column: fnagi-16-1417515.nxml-Table_2-Mutations

Genes (13): ATP13A2, DNAJC13, DNAJC6, FBXO7, LRRK2, PARK7, PINK1, PLA2G6, PRKN, SNCA, SYNJ1, VPS13C, VPS35
Column: fnagi-16-1417515.nxml-Table_2-Genes

Paper: PMC11254646
